Paper: PMC5766244
Gene lists read by software from the paper's tables and supplementary files (Rummagene). Names were converted to human gene symbols, whatever the organism studied; row order is not kept.

Column: pone.0191307.s003.xlsx-Protein_list_GI_numbers_txt-Gene_Symbol
Caption: nanoscale LC MS/MS 2,491 proteins and endogenous peptides were identified in the dog saliva (**S3 Appendix**)  Comprehensive list of protein and peptide genes identified in the saliva of dogs in each of the four groups.(XLSX)  Click here for additional data file
Genes (2282): PIP5K1A, NT5DC1, SLK, RAB5B, HNRNPK, NPC2, CREG1, GPHN, ARHGAP31, PCCB, C4BPB, WNK4, TFF3, PSCA, N4BP1, MVD, COASY, CYP2F1, NAE1, ACE, HADHB, FBLN1, NUDT14, HEXA, TUBA1C, NANS, NUDT1, HDGF, EPM2AIP1, PAK2, ARHGDIA, MYO1D, CA13, STK39, PSMA7, PCNA, USP24, TLN1, TSC1, RABEP2, CSNK2B, FMN1, MYH14, EGF, CTSD, PSMA2, BZW1, SELENOM, ERP29, ACTR3, ARMC6, CGNL1, USP4, ANKRD13A, EXOSC6, RAB14, ETFB, ISG15, RPL15, PGD, COL1A1, RPS19, PSMB1, SEMA4B, STXBP2, AK1, PPP2CB, TPD52, SULT1C3, SFPQ, CA6, AMY2A, CTSC, DHRS1, CPOX, EIF3L, AGT, HEBP1, FN3KRP, CAPZA2, XPO1, SCEL, AHNAK, PPL, PGM3, TOP1, FMR1, TJP2, ATP6V1F, TFG, C1QB, SCFD1, ALDH1A1, SDR9C7, PLBD1, LLGL2, NIPSNAP2, ACSL6, CD55, CAPZB, DENND4C, SEPTIN6, F12, HMGB1, SHBG, AAK1, CFD, FKBP2, PDLIM2, AGL, DNAJB1, ATP6V1H, MGLL, TRAPPC4, UBE2V2, OGA, GLB1, SNRPN, RAB4B, FBP1, SCGB1C1, KNG1, NCF2, MED13L, SDCBP, PSMD1, PRRC2C, OPTN, RAB5C, TACSTD2, CALR, SPAM1, ERP44, USP8, SORL1, CNPY4, LYPD3, CCNF, PSMD2, NECAP2, KRT4, NUTF2, KLK5, PRDX3, CAPNS1, GSR, PIP, RNH1, EIF3A, BAG5, PPM1F, ARCN1, SIAE, PPP1R9B, RPN2, ASPSCR1, CHL1, HAGHL, GCN1, ARG1, CKB, PAIP1, PSMB8, MACROH2A1, SCRN2, NADK, MAP2K3, SERPINB1, CXCL16, FKBP4, ACY1, IQGAP1, FAM151B, B3GNT5, RACK1, BUB3, CDA, OSBPL3, PRMT5, GLUL, KLF18, ISOC1, UQCRH, HYDIN, RTKN, IDH3B, FADD, NT5C2, PPFIBP2, PSAP, CHID1, GANAB, EDRF1, FKBP15, GGH, ECPAS, F2, PKM, ZCCHC14, CTIF, HNRNPR, CAST, C6, HRG, ATG4B, RPL11, PPP2R3B, SERPINB2, P4HA1, TAX1BP3, FERMT3, GLO1, FGFBP1, EIF3K, ICAM1, FN1, LONP1, QSOX1, S100A16, CASP7, DAG1, SPAG9, DSC1, HSD17B10, PFKFB2, PLA2G4D, WDR82, RPL6, UBL3, ARHGEF10L, ZNF608, CD99, ASNS, FH, HSPA2, TMPRSS11E, TATDN1, RAB25, TPMT, NXN, HDDC2, FAM3B, PTGR3, HTATIP2, GPX3, AMDHD1, NBL1, FABP5, PAM, RAB3D, PIN4, C5, SAMD4B, GBP1, THUMPD3, KYNU, MATN4, TIMP1, C2, SCIN, FSCN1, CTNNA1, ATL3, DPYD, NAPRT, LGALS1, SEMA4D, DDAH2, STK10, ETF1, PITHD1, PAFAH1B2, ARHGAP9, COG5, RTCB, FAM114A2, GOLM1, IGFBP7, ENPP3, PTPN23, ADSS2, CNOT12, BLVRA, AGO2, COPG2, RHOA, EIF5A2, FNBP1, GPX1, MEMO1, VCL, CGREF1, F5, PDE12, PTBP1, SERPINF1, RAB5A, SULT2B1, GM2A, NUBP2, HNRNPAB, XPOT, PRDX1, MYCBP, ATP6V1A, MANF, MTMR9, HCLS1, NHERF1, HSP90B1, RAN, SACS, DNPEP, ARFIP1, DPP7, RAB1B, TFRC, MYDGF, SDF2, C3, SLC35E1, HNRNPUL1, TIGAR, ASS1, GEN1, DYNLT1, EPHA1, PDCD5, EFNB1, PLS3, PADI2, FBLN5, YWHAG, VDAC2, HEATR3, ACAP1, OTUD6B, CST6, COPG1, ADO, S100A11, CRP, PFN1, RPL35A, RPS6KA3, NPLOC4, ABCE1, TREX2, VARS1, ARSF, RBM47, ARRB2, PLEKHA2, DSG3, GRM6, TRIP10, XPO4, TMCO4, SPP1, GOT2, TLE1, ACACA, ACADS, KLHL11, UBXN1, CRACR2B, NCKAP1L, RIC8A, F2R, VNN1, SNAP29, PGLYRP1, TST, KPNA3, CFL1, STOM, PPP4C, PRDX6, RPRD1B, PSMD8, PDAP1, RUVBL1, NEK9, PRMT1, TAGLN2, PUDP, MYO1F, LYN, SEPTIN9, TPT1, ERO1B, PTP4A2, BAG3, TXNDC5, PITPNB, MPO, HGFAC, SUMF1, PFDN4, UBE2N, VSIG10L, TMBIM1, BLVRB, ECI1, GALC, ITGAM, CASTOR1, PEPD, FGR, LAMA5, SUN1, EVPL, PRSS27, APEH, CYFIP1, GALNT7, UROS, SLC25A16, ATP12A, GCNT3, CLIC4, DYNLL2, MUC13, BPIFB1, DBNL, TMPRSS2, UBQLN1, UCHL3, PREX1, PEA15, CD109, FRRS1, DDX39A, ORM1, GNPDA1, LZIC, FOXP3, AVL9, SIRT5, HSDL2, CDH13, TBCB, SRP54, RAB44, SUMF2, GSPT1, SERPINA1, AKTIP, DDT, CACYBP, VASN, ATP5F1C, FUCA2, PRPSAP1, LPO, CLTB, SDCBP2, SF3B1, MAT2B, OTUB1, HSPA5, ASCC3, SUGT1, F13A1, HNRNPM, PDPR, SIRPB2, TBL1XR1, HOOK3, NCF1, CPB2, DNAJB9, CDC37, BTD, RMDN1, SEMA6C, MBNL3, HPGD, YBX3, BCL11B, SKAP2, HUWE1, CADM4, PTGR2, ARFGEF1, ELOC, GAS6, SLC34A2, LRG1, SAE1, ANKRD28, NUDCD1, PAPSS1, CORO1A, GK, USP30, DERA, PEBP4, ACTR1B, VMO1, NQO2, NR2C2AP, MYL6, RPL28, ALOX15, EDF1, SOD3, SORBS2, ADD3, RPSA, ADGRV1, SDF2L1, PA2G4, KLK13, TSC22D2, ITIH3, NAGA, EPPK1, CTPS2, ACAD8, LACRT, ALB, HSPBP1, WDR77, RASGRP2, COTL1, GPC4, AARS1, PLXNB3, GSDME, GALNT6, PDLIM1, METTL21A, SNRPD2, SNX5, PARK7, LCN15, TOM1L1, SNF8, S100A4, WDR93, TNNT2, SPINK8, TMPRSS11D, NUMA1, RELN, SNAP91, IL18, ERO1A, SERPINA6, EML2, FHIT, MOB1A, IARS1, GSS, TBC1D9B, PACS1, NUDT5, ADH4, SNX3, AP1S1, PPIL1, HSD17B11, HSD17B4, ESD, UXS1, RPLP2, HERPUD1, REL, CAMP, UBR4, NIT2, ADPGK, PEBP1, RBMX, APOA2, ARHGAP4, STK26, SEMA3F, RELA, PRUNE1, VPS28, SSBP1, H6PD, CIB1, RUVBL2, CCAR2, SELENBP1, PFDN6, PCSK5, BSDC1, SERPINA5, MUC19, RO60, OXCT1, SEC23IP, GAL3ST2, D2HGDH, GANC, UBQLN4, YWHAQ, TXNRD1, SCN2A, GSTP1, RAB2A, FDXR, TMPRSS4, FAM135A, NECTIN4, BNIPL, CUL1, SFN, ANXA4, PLD3, ADPRH, BGLAP, ACTG1, A4GALT, CPNE3, SPR, IDUA, CWC27, GALK2, RPS2, ILF3, KRT5, PSMD7, ZNF185, GNPNAT1, ANXA11, DIAPH1, CAMK2D, SNX21, RHEB, CCT6A, CP, DCTN1, PPP2R5D, PCBP1, GET3, NAGLU, BANF1, CSN3, PPA1, ATP6AP2, CARS1, FLG, FMNL1, PLIN3, PRNP, NME2, SSNA1, RALGDS, RPUSD2, FEN1, DNM2, LACTB2, PKP3, HARS1, SMPDL3B, RPL27, CSTB, DDX3X, RIPK1, SQOR, RPL7A, ATP6V0A1, CHKB, ATOX1, PIR, LMNA, SAR1B, TCEAL4, CTSF, FMNL3, CPNE1, RANGAP1, CSE1L, RGN, NDUFA8, GFRAL, VPS35, LRBA, PDIA4, CRELD2, UBA7, FAM184B, ARPC5L, CSK, PRDX5, EZR, LAMP2, ATP5F1A, FLAD1, PPM1G, UBA1, STRN, HSPE1, CA2, CD9, EIF4G3, HSP90AA1, HK1, SNX12, PRKACA, MAN2C1, OAS3, RAB24, MLEC, RPS26, FA2H, GALNT1, YAP1, LFNG, LYPD2, ASMTL, TYSND1, SKIC8, DDB1, CASP14, RNASE4, B4GALT1, APAF1, LRPAP1, PRDX4, RAB7A, SAMHD1, VAT1, SPTLC1, ARL2, ECHDC1, KRT71, TTC1, LRP1, B3GAT3, DLG1, PSMB3, WASF2, GBF1, FBXW2, TMEM40, RPLP0, ACTR10, MAPK1, VTN, DUSP3, A2M, H1-4, PCDHGB3, DNAJC13, RRM2B, COMMD5, ENDOD1, ASPRV1, PNPO, ATP6AP1, SUB1, PCMTD1, CIAO3, HAL, S100A13, PLPBP, FETUB, SMAD2, CTNNB1, HCK, RPS27A, VTA1, PROCR, PFKL, USP9X, PIK3CB, ATP1B3, QPCT, ALDH3B1, RPLP1, CEP43, HPCAL1, PTCH1, RASAL1, EPHA2, PMVK, DDAH1, HADHA, PLCD1, ACAD9, VPS50, GALT, LGALS9, DENND10, PSMC3, PSTK, KIAA0319L, RPS8, TBC1D23, PSMD6, AMBP, SASH1, DHX15, TF, CRYBG2, CD82, NUDT18, NAP1L1, UBE4A, EPHX2, PFDN5, NUCB1, FAM20C, PAFAH1B1, CLDN7, PIN1, PYCR3, GMPPA, FGGY, BACE2, HLA-DRB1, SRGN, RNMT, CLDN4, PTGR1, TCN1, NUCB2, NUDT4, TPI1, FKBP3, AOC3, NT5C, DOCK2, GOT1, RPS14, PFAS, ESM1, CYC1, CHST4, PLAT, SNX18, TMEM131, ADIRF, IDH3A, GLIPR2, CLUH, ECHS1, HK3, CAPN2, CDH1, DGKI, ELAVL1, G6PD, SERPINB6, SAMD4A, GSTM4, KLHL25, APOA4, EIF4G1, SCRN3, HSBP1, AFM, TFF1, HIF1AN, AP3M1, PXN, SERPINB5, RBM8A, HYAL2, NT5C3A, RBP4, AHCY, A1BG, PTPRC, COX5A, GSTK1, CRABP2, GP2, URAD, XPNPEP1, TRMT112, RAE1, DDX6, SPINK7, TSG101, CTSO, AIMP1, PTPRJ, HAGH, IL1RAP, C1R, FCHSD1, PGM1, ALDH6A1, S100A12, RECK, ITGAL, FIS1, PSMD9, PRKCSH, ACLY, DSC2, ACSS1, ACADVL, BPIFA2, STAT3, IGFBP5, GAPVD1, LMO7, PSMB6, RPS16, BRI3BP, SHMT1, SORT1, DSG1, ATP5F1B, MIA3, STX7, YPEL5, TINAGL1, OGDH, MAEA, KRT37, HTRA2, HNRNPUL2, CLDN1, ATP6V1B1, PLAA, NDUFS1, CRKL, QDPR, CKAP5, CLU, ALDH1A3, A2ML1, HNRNPH3, MTRR, IMPA1, DNASE1, RCN1, IL36G, FARSB, DYNLRB1, GRB2, PCSK1N, KRT78, KYAT1, TRAPPC13, IRF6, CPSF1, MTHFD1, TSPAN1, ALDH9A1, KRT7, HEXB, IDH2, CARHSP1, NUDC, PIP4K2B, GALNT10, STAT5A, KIAA0513, ATP5F1D, DPP3, HOOK1, ACP5, HSP90AB1, SIRPA, PAK1, RAB3GAP2, ACOT7, RPS12, FGA, WDR91, GAA, RNF39, CALU, UROD, ABO, SNCG, SLC49A3, PROM1, MSLN, ST13, ADGRG6, STARD10, PPA2, LAMA2, CPPED1, IFIT5, EPB41L1, LDHB, ADAM32, PPP3CA, ALAD, BLOC1S1, RNASET2, MYD88, APLP2, MRI1, PDCD6IP, ACADM, GPX2, PSMB9, TDRP, RNF207, GNPDA2, TSLIG1, CA1, MPZL2, CKMT1B, XPO7, DDX17, TXNL1, HYPK, RHOG, ATG7, CD177, PTPN6, ZCCHC8, PPP3R1, PADI1, ADGRE3, NIPSNAP3A, RPIA, RASA1, HSPA13, LSAMP, CPB1, VCP, SRPRA, SERPINB11, IGFALS, JCHAIN, LCMT1, ACTL6A, IPO8, CIAPIN1, PIP4K2C, SLC25A3, SPTAN1, LMNB1, CLASP2, COMMD3, SSU72, ABI1, TSLIG3A, SDF4, DAB2, TSC22D4, STAMBP, GALNT5, MAN2B1, ACTN4, DYNLT3, HNRNPH2, RPS23, CLEC3B, PAXIP1, COPS7A, TTC39B, NARS1, TTC39C, PRRC1, GLRX, LY6D, UBA6, EEF2, MUC4, ATIC, FBXO4, KRT18, GSTO1, MELTF, ATP5IF1, GBP6, PAAF1, HECTD1, C16orf89, FPR2, PLOD1, PDGFRL, NID1, PLCB3, S100P, RSPO1, CLCA1, ARPC1B, NIF3L1, GLA, RAP1B, FAT1, UBE2V1, TPP1, SRP9, GFUS, ODF2, COPB2, ACO2, ENDOU, PPP6C, MIGA2, IARS2, VIM, SEPTIN8, ALOX12, HIP1R, EIF2B2, KHSRP, EPRS1, TALDO1, GOLPH3, AK2, GALM, AP2A1, UEVLD, ITGB2, ISG20, POLQ, MCFD2, RAD23A, IL18BP, LALBA, B3GNT3, MMP9, PTK7, SOD1, SSB, RPL5, RABGGTA, GOLGA1, ADIPOQ, HSPA4L, TMEM51, GLIPR1, GBE1, DCXR, CHORDC1, P4HB, NUDT3, CBFB, GNAI2, STUB1, PTPRN2, SET, APEX1, MAPKAPK3, S100A8, BDH1, FTH1, GLG1, NHLRC2, C1QC, GDA, CUL3, IDH1, PSMC4, PTX3, CD53, BCL2L15, TNRC6A, FBXO6, COMMD9, SDC1, NAP1L4, TLE2, H1-0, ABR, LTF, ARIH1, RETNLB, GMDS, SERPINA4, AP3D1, TACC2, TMX1, SCGB1A1, GSDMD, PSMB4, CNDP2, CARNMT1, TRADD, CCDC6, SASH3, HDHD2, KLK6, LARS1, AGR2, IL36RN, AHSG, VPS26B, GRN, NME1, CDC50A, DNAH14, TXNDC12, DARS1, TGM3, ECH1, RAB21, TSPAN7, KTN1, TXNDC17, KRT1, HIKESHI, TSC22D1, RUFY3, NTAN1, GALNT2, FUCA1, TCHHL1, IKBKB, IDE, CD59, NCAPG2, BECN1, PHKB, TLR9, TMPO, TRAP1, CLIP1, PACSIN2, IRGQ, ALDOA, SEMA7A, BCAM, FCHO2, SPINK9, EPS8L1, PDHB, COG2, TFF2, RBBP9, SEMA3C, AIFM1, HOPX, SMOC2, THBS1, HGS, KLKB1, KPNA4, CNBP, MAT2A, UBA2, AIF1L, ST3GAL4, GUSB, SPINK6, APP, UGP2, MDH1, RALB, USP14, TPP2, LEMD2, AKR7A2, ARHGDIB, ITGB1, RRAS, AP1M2, CHMP1A, HYOU1, HNRNPF, PHYKPL, ALDOC, ELANE, JMJD7, CD47, KLK12, ARHGAP1, YKT6, IGBP1, THOP1, CAPNS2, NUDCD2, RPL21, RAB10, AFDN, MAP4, TES, BCAT1, GSTA3, PPIF, TOLLIP, GDPD3, GCAT, BLMH, RPL30, ENTPD5, SHTN1, COX17, TGFBI, LSS, ABRAXAS2, RPE, FLNB, RNF222, CPA4, SH3BP2, IL16, MIEN1, COPS5, DCTN2, IL6ST, ME2, ITIH4, TRAPPC3, SEC14L4, IPO9, SPINT1, PERM1, ASL, REPS1, EXOSC9, TCEA1, RBM3, TPRKB, ATP1A3, MAST1, STRN3, ILF2, OXR1, FAM3C, PPP2R1B, PDLIM7, SEPTIN7, PEX19, IL1RN, KRT19, TUBB6, RPS28, DIP2B, SHMT2, TPM4, FEM1C, PCMT1, MIMS2, STARD5, TMC5, PDXP, UBE2L6, NSUN2, SERPINB12, PLA2G4A, PALM, LGALSL, WFDC2, TNRC6B, IDH3G, DYNC1I2, HADH, GALK1, TMEM132A, LSP1, RAB32, ALDH4A1, CLPP, LRRFIP1, CDK5RAP3, CNPY3, AACS, TAF10, CA4, ANKFY1, TMEM222, PPP5C, CCDC43, SLC3A2, PDE6D, ATP6V1B2, TP53I3, RRAGB, CNDP1, MOB2, FGG, PRDX2, TESC, PLEC, NAA10, KRT14, RPS3A, VPS26C, KIF21A, AMPD3, RBBP7, AP4M1, SPRYD4, THBS2, PRKAR2A, GMPR, GSTM3, EFHD2, RAB18, RAB35, CPSF6, SERPINA3, PACSIN3, PGLS, LIG3, UPF1, FGL2, SF3B3, TCP1, CTSB, EXOSC2, POLR2H, FUS, SUCLG2, NACA, PCYOX1, ZBTB44, HMGB2, NFS1, PKDCC, MVB12A, ZNG1B, CCDC34, APOH, RRBP1, ACBD3, PPP2R1A, MPI, APOC3, SOWAHC, CPN2, EHD3, USP7, KRT15, UMPS, LRATD1, CCT5, WIPI2, CHURC1-FNTB, EIF4H, ZG16B, TMEM79, CRYAB, MVK, DMKN, CLN5, TRIM25, NRCAM, EPHB3, ISOC2, ARPC3, CASTOR2, IVD, UGGT1, PROM2, COPS7B, CTSH, WDR1, SEC13, RNLS, UBE3A, NUBP1, HSPD1, GGCT, FBXO3, MYH9, NCF4, PLEK, ANXA7, CHMP2A, ABRACL, PTPRF, SLC2A5, SERPINF2, RPS18, TRIM35, PPP6R3, INPP1, HNRNPD, SEPHS1, MPST, SEC31A, ANXA8L1, HSPH1, LAD1, MUC16, BCAT2, DYNC1LI2, PPP1R12A, RPS15A, PSMD11, ELP1, HINT2, FAHD1, PINLYP, F13B, CSDE1, NDOR1, KRTDAP, RAB8B, PCBD1, SH3GLB2, CIAO2B, NCCRP1, IL36B, LYPLAL1, PHLDB3, PPT2, EIF3I, PNP, GAN, PDIA6, GLOD4, FAHD2A, GCHFR, OGT, LSM4, BAIAP2, SH3BGRL3, PSMD5, IMPA2, DLST, C8G, CD93, FOLR2, SULT1A1, UBE4B, APOE, CAD, GIPC1, SERPINB10, UBE2K, AMPD2, CEACAM1, PGK1, BCKDHB, MUC1, SSH3, ADK, RARS1, GMFB, NPEPL1, GALE, LAMTOR2, PBDC1, UBE2O, NAXD, CCT8, NT5C3B, NECTIN1, METAP2, PDLIM5, XYLB, PDIA2, ADAM9, F9, SUSD2, CFP, PNLIP, DENR, ENPP2, BST1, ARRB1, LUM, YWHAE, RPS13, HDHD5, PYCARD, GFPT1, PON1, GPRC5B, SMAP1, BCKDHA, WDR47, VLDLR, PAFAH1B3, PLP2, SNX2, PODNL1, DYNC1H1, CLINT1, SYAP1, EIF4EBP3, RPS6, FLNA, HYAL1, ATP1B1, ANXA5, BRD9, NCOR2, GDI2, PTGFRN, EIF4A2, CD5L, EIPR1, MGAM, UNC45A, TMOD3, OSTF1, SLC2A3, ATRN, FXR1, ITPA, PTEN, CLYBL, BKGD, YWHAB, BPHL, TSN, CAT, PSPH, FABP3, CAMK1D, MTM1, MINPP1, GMPPB, ANP32E, NSF, NBEAL2, CTSA, PSMA3, G3BP1, HEBP2, FCSK, DNAJC10, XDH, KRT9, SERPINA7, DNASE2, MYH8, AIF1, ACAT1, SIL1, FNTA, RNPEP, CASP6, PI3, PPP2R2D, ETFA, CORO1C, NCK1, PPCS, OLA1, NUDT9, CORO1B, SERPINC1, PMM2, LYZ, CLTC, GUK1, EIF4E, PCM1, RPL14, WDR44, JUP, FLOT1, PABPC1, CRK, SLC5A1, AMDHD2, MLYCD, RPL12, EIF2S2, EIF4G2, PAPSS2, AKT2, GLRX3, RPL18A, FAS, GNB1, TMEM59, PSMC1, APOM, MYO1E, HPX, SPTBN2, C1QBP, SOD2, FGB, PSMB7, CCN2, UBE2L3, ACAT2, IVL, KLC4, MMS19, MOGS, CALM1, COPA, CPD, SERPIND1, ARPC1A, ALDH2, BDH2, HTT, AP2B1, RPL4, APIP, ACTR1A, IPO7, PYGL, NAGK, EIF3H, SLC7A11, WARS1, TRIM29, GID8, STAM2, STK38L, HDDC3, COL25A1, SFTPD, UBE2B, S100A9, PYGB, PLXNB2, CHMP4C, ASRGL1, KAZALD1, CTNNBIP1, DCPH1, RIDA, NAA50, PLXDC2, CAPG, RAC1, KARS1, PAICS, AHCYL2, ST14, CAPN1, DLD, NUP37, NRBP1, EIF3F, EXTL2, CLIC1, CDC42, SMPDL3A, BAX, FDPS, ATP6V1D, CSTA, PLG, TKT, MFGE8, LNPEP, PDIA5, KLK10, FABP9, DUSP14, ESRP1, YARS1, C4BPA, COPB1, RPL35, STAT1, PPID, SH3GL1, NIBAN2, TSPAN8, SACK1H, PTS, RPL10L, PPME1, SH3BP1, MMRN2, CFI, SERPING1, PC, CD14, EHD4, CYCS, EPS8L2, TARDBP, SERPINB3, KRT3, DYNLL1, ADGRG3, PSMC6, PLPP2, ZEB2, AKR1A1, LASP1, YWHAH, USO1, PSME2, BIN2, RAP1GDS1, AGA, PSMB5, PLA2G7, EFHD1, VPS37C, PPP2R5A, CCT3, SRI, COPE, AP4S1, IDI1, DSC3, STX2, TBC1D17, NEBL, SNRPD3, NCBP1, TMED10, RPS4X, ARL2BP, NDRG3, SUCLG1, TTC38, UAP1, PLAUR, EDEM3, SULT1C4, ALPL, MYO6, CAB39, NPTN, CHAD, CS, GBA1, SRC, MSN, HNRNPA3, ME1, APPL2, KRT8, LINGO2, GYG1, OXSR1, TMEM109, HSPA9, PTRHD1, SYTL4, PYM1, EHD1, PLCL1, ERAP1, AZGP1, MCCC1, PPIL3, RANBP1, ADRM1, ANPEP, MZB1, PSMD13, PITPNA, C1orf50, NSFL1C, EIF4B, DCUN1D1, LAMC1, STRAP, VASP, LUC7L2, PRSS8, PLA2G4B, ATP6V1E1, ANXA3, FLII, CLNS1A, EIF2B5, CCT2, APOBR, CAMKK1, DNM1L, GNE, TPM3, PPP1CB, AGRN, LY6G6C, VPS36, CSNK2A3, RALA, CAPZA1, OVCA2, TRAPPC2, EIF5, HBB, CAPN5, EIF3M, GMFG, MUC5B, GORASP2, MUC7, CTNND1, PSMD4, LGALS3, ARHGAP45, S100A2, HSPA4, SBSN, ANXA6, TTC9, PSAT1, CSPP1, NRAP, NAPA, APRT, TTR, FRMD6, CRYZ, B2M, OPLAH, CRNN, PPIB, GPI, NAMPT, GRHPR, PPP2R5E, ETHE1, UBE2H, MGAT5, AIDA, ALDH7A1, HERC4, SPP2, ACAA1, CUTA, IST1, CBX3, RPS21, CXADR, NCKAP1, ADAM10, USP47, APOD, DPYSL3, SNX17, H2AZ2, NIT1, WAS, DNAJB11, IPO5, ANXA2, CCDC22, HOXD9, ACADL, CTCF, MIX23, ST6GAL1, PDXDC1, NAA15, NAA25, NT5E, PREP, CAB39L, TTLL12, UBR3, ATG3, PSME3, EIF2S1, PRSS22, GCLC, EGFR, CTSL, PPP6R1, CAP1, GALNT12, TKFC, PSMD14, ACO1, RPL8, H1-10, PSMD12, KRT16, PSMB2, P2RX3, DCTN3, CLIC3, LSM6, CLTA, CALML3, SAMD9L, DNAJA2, CBR3, PROS1, KIF1B, RHOD, COBLL1, MTAP, BROX, ARHGAP27, LAMP1, TPK1, GLTP, HYCC1, F11R, SELENOP, MYG1, PCCA, HIBCH, LYPLA2, OLFM4, SLPI, TBCD, PDS5B, ADPRS, NECTIN2, PPM1L, ENO1, GNS, ZYX, NOTCH1, TRNT1, C4A, DSP, VWA2, MUC21, ARF6, PRKAR1A, KREMEN1, PTPN11, COPS6, RNASEL, FHOD1, EIF2B3, GPLD1, BPI, RPL13, MAP2K1, MAP2K2, CAND1, CAPN14, NPEPPS, S100A14, EMP1, LCP1, ACP3, MESD, CYRIB, C1S, NPM1, DNTTIP1, PSMC2, C8A, AP1M1, ATG16L1, SEC24A, PLCB1, ACTR2, NRAS, ECM1, RPL24, RPS5, FCGBP, PARVG, KIF5B, CPT2, NQO1, SH3BP5L, PSME1, PSMD3, CLDND1, RHCG, PADI4, RHBDF2, ITIH1, SERPINA12, KCTD12, YBX1, RAB11FIP1, NENF, MMP8, MAPRE1, SCP2, MCTS1, PPP1R13L, HPRT1, MRC2, RBKS, MYL12A, PFKP, COPS8, PDIA3, ACSS2, FBXO22, PLTP, SLC44A1, COPS2, USP5, PTGDS, CCL23, ARF4, SH3BGRL, APMAP, FBXW5, DMBT1, CNPY2, GOLGA3, PTPA, DUOXA1, EIF6, SNX1, TIMP2, APOA1, CCKAR, BSG, EPS15, SHOC2, WWP2, FASN, STRA6, ENOPH1, UBQLN2, LIPH, SEC23A, PSMA6, SLIT1, NHP2, PPP1R11, TRIM16, DUOXA2, NDRG1, PGP, HNF4A, MAPK14, TARS1, FAT2, MRPL12, TWF1, PERP, UFD1, MARCKS, CD4, C9, STK4, COXFA4L3, COPRS, EEF1G, HNRNPL, ATOSB, LAP3, NDRG2, C8B, NUCLEOLIN, RCSD1, MAN2A1, SF3A3, TSNAX, ABHD14B, RPS25, NUDT2, CTH, ARB2A, CNN2, SGTA, GCSH, MCM6, SYK, UCHL5, UBE2M, BPIFA1, OAT, GPC1, COPS4, SBDS, SF1, TRAPPC5, CCT4, SND1, GRPEL1, S100A6, VTCN1, CLIC2, RBP7, PIGR, C1RL, ITIH2, TNPO1, DNAJC3, RPL7, BPGM, OTUD7B, ANKRD44, LYNX1, ACOT2, CYB5R3, PHPT1, DUOX2, TMPRSS13, CUL4B, GPD1L, HMGCS1, PGRMC1, TTLL3, DCTD, ADNP, PRPS1, RAB27A, LTA4H, UBE2I, SERPINB7, ACAA2, GOLM2, RPL18, KLHL34, HABP2, ARL8B, DDOST, ARAF, TNPO3, C7, AMACR, RAB11B, LMAN2, RRAGD, ATP13A2, TSTD1, ITFG1, NAXE, BPNT1, USP25, CRYL1, BICD2, MVP, DRG2, DRG1, EEF1A1, SYTL1, MCM2, H2AC20, GSN, APPL1, CYTH1, TREH, ARPC2, ABCA2, PFDN2, LPP, AHSA1, SH3BGRL2, GDI1, SYNCRIP, EIF3B, SORD, HDLBP, HAAO, EPCAM, PDXK, BRSK2, ARHGAP35, PGAM1, RAD23B, TBCE, PGM2, CHCHD2, CMPK1, STIP1, GPS1, GC, VPS4B, ACE2, ENOSF1, SEC24C, GSK3B, SELENOF, HSD17B8, DIABLO, UQCRFS1, TGM1, PRSS23, EPS15L1, MTPN, FTL, NTRK2, BPIFB2, ACSF2, RPL3, ANXA1, SF3B4, VPS26A, PLCE1, SERBP1, WDR48, ITSN2, TRIL, TOR1B, VBP1, RPL36, STAT6, PSMC5, PAFAH2, MINDY3, RETN, NIBAN1, KYAT3, LRRFIP2, BASP1, FAM3D
